Paper: PMC3297614 (part 2 of 2)
Gene lists read by software from the paper's tables and supplementary files (Rummagene). Names were converted to human gene symbols, whatever the organism studied; row order is not kept.

Column: pone.0032966.s004.xls-244_list-Symbol
Genes (227): ABAT, ABCA4, ACAN, ACOT4, ACP3, ACTA1, ADAM12, ADSS1, AKR1B1, AKR1C3, ALDOB, AMY2A, AMZ2, ANAPC11, ANXA3, APCDD1, APOA1, APOA2, ART3, ASPN, ATP1B1, ATP5F1E, ATP5ME, ATP5MJ, ATP5MK, AZGP1, BHMT, BZW1, CA3, CAP2, CBX7, CDC23, CDKN1C, CEL, CELA2A, CETN3, CFI, CGB5, CHGA, CHGB, CHRDL1, CISD1, CISD3, CITED1, CITED2, CLIP4, CLTRN, CMYA5, COL11A1, COL2A1, COMP, COX6A2, COX7A1, COX7A2, CPA1, CPB1, CRABP2, CRAT, CSRP3, CTRB1, CTRB2, CYFIP2, CYP17A1, CYP19A1, DDIT3, DDX51, DIO2, DPM1, DSP, EDC3, EIF3C, ELOVL1, EMC10, EMC4, ENO3, EPCAM, ESR1, FAIM2, FBN2, FKBP10, FXYD3, GET4, GH1, GLYAT, GLYATL1, GNAT1, GREM1, GUCA1A, H2BC21, HMOX1, HP, HSPE1, IARS1, IGFBP2, IMMT, ITGB4, JCHAIN, KISS1, KLHL41, KLK2, KLK3, KRT1, KRT15, KRT17, KRT19, KRT5, KRT7, KRT79, KRT8, LCN2, LDB3, LGALS4, LRRC34, LRRC39, LRTM1, LSM4, MAP7D1, MB, MITF, MLF1, MMP9, MSC, MSH6, MSMB, MTARC1, MYBPC1, MYL1, MYL11, MYL2, MYL3, MYOT, MYOZ2, NAA50, NCALD, NDUFA6, NDUFS5, NEB, NEBL, NEXN, NNAT, NOTCH2, NPPA, NSG2, NUP133, OLFM4, PCK1, PCLAF, PCOLCE, PDE6A, PDZK1, PEX14, PHF7, PIGP, PIGR, PIP4K2A, PNLIP, POLR2L, POMC, PPP1R3F, PRG2, PRKAR1B, PRKAR2B, PRL, PRM1, PRM2, PSG1, PSG3, PSG4, PSG5, PYGB, PYGM, RCVRN, REG1A, RNFT1, RPL29, RPL36A, RTN1, SAA1, SAA2, SAG, SBF1, SCAF8, SEMA6A, SEMG1, SERPINA3, SFTPA1, SFTPB, SFTPC, SLC12A1, SLC16A3, SLC22A17, SLIRP, SOD2, SPATA22, SPATA4, SPRED2, SRGN, SSB, STAR, STXBP1, TANGO2, TFF3, THBS2, THRSP, TK2, TM2D3, TMA7, TMEM135, TMEM59L, TNNC1, TNNC2, TNNI1, TNNT1, TNNT2, TNNT3, TRDN, TRIM28, TRPM1, TSPAN1, TUBA4A, TXNDC9, UBE2J1, UMOD, UQCRH, VWF, XIRP2, ZG16

Column: pone.0032966.s005.xls-Super-Libraries-Gene_Symbol
Caption: reduced expression matrix (244 UniGene cluster IDs×26 tissues, referred to as EST expression matrix (**Dataset S4**)  EST expression matrix. Expression levels of the selected 244 marker UniGene IDs in the 26 tissue super libraries.(XLS)  Click here for additional data file
Genes (227): ABAT, ABCA4, ACAN, ACOT4, ACP3, ACTA1, ADAM12, ADSS1, AKR1B1, AKR1C3, ALDOB, AMY2A, AMZ2, ANAPC11, ANXA3, APCDD1, APOA1, APOA2, ART3, ASPN, ATP1B1, ATP5F1E, ATP5ME, ATP5MJ, ATP5MK, AZGP1, BHMT, BZW1, CA3, CAP2, CBX7, CDC23, CDKN1C, CEL, CELA2A, CETN3, CFI, CGB5, CHGA, CHGB, CHRDL1, CISD1, CISD3, CITED1, CITED2, CLIP4, CLTRN, CMYA5, COL11A1, COL2A1, COMP, COX6A2, COX7A1, COX7A2, CPA1, CPB1, CRABP2, CRAT, CSRP3, CTRB1, CTRB2, CYFIP2, CYP17A1, CYP19A1, DDIT3, DDX51, DIO2, DPM1, DSP, EDC3, EIF3C, ELOVL1, EMC10, EMC4, ENO3, EPCAM, ESR1, FAIM2, FBN2, FKBP10, FXYD3, GET4, GH1, GLYAT, GLYATL1, GNAT1, GREM1, GUCA1A, H2BC21, HMOX1, HP, HSPE1, IARS1, IGFBP2, IMMT, ITGB4, JCHAIN, KISS1, KLHL41, KLK2, KLK3, KRT1, KRT15, KRT17, KRT19, KRT5, KRT7, KRT79, KRT8, LCN2, LDB3, LGALS4, LOC728392, LRRC34, LRRC39, LRTM1, LSM4, MAP7D1, MITF, MLF1, MMP9, MSC, MSH6, MSMB, MTARC1, MYBPC1, MYL1, MYL11, MYL2, MYL3, MYOT, MYOZ2, NAA50, NCALD, NDUFA6, NDUFS5, NEB, NEBL, NEXN, NNAT, NOTCH2, NPPA, NSG2, NUP133, OLFM4, PCK1, PCLAF, PCOLCE, PDE6A, PDZK1, PEX14, PHF7, PIGP, PIGR, PIP4K2A, PNLIP, POLR2L, POMC, PPP1R3F, PRG2, PRKAR1B, PRKAR2B, PRL, PRM1, PRM2, PSG1, PSG2, PSG3, PSG5, PYGB, PYGM, RCVRN, REG1A, RNFT1, RPL29, RPL36A, RTN1, SAA1, SAA2, SAG, SBF1, SCAF8, SEMA6A, SEMG1, SERPINA3, SFTPA1, SFTPB, SFTPC, SLC12A1, SLC16A3, SLC22A17, SLIRP, SOD2, SPATA22, SPATA4, SPRED2, SRGN, SSB, STAR, STXBP1, TANGO2, TFF3, THBS2, THRSP, TK2, TM2D3, TMA7, TMEM135, TMEM59L, TNNC1, TNNC2, TNNI1, TNNT1, TNNT2, TNNT3, TRDN, TRIM28, TRPM1, TSPAN1, TUBA4A, TXNDC9, UBE2J1, UMOD, UQCRH, VWF, XIRP2, ZG16

Column: pone.0032966.s002.xls-C_Uncharacterised-Total_sequences_in_Pool_A
Caption: and the UniGene clusters which satisfied most of the search criteria were selected (Supplementary **Dataset S1**)  The initial selection of UniGene Clusters. Up to thirty UniGene IDs were selected per each tissue.(XLS)  Click here for additional data file
Genes (29): B4GALT3, CXCL8, GLUL, IGF2, IGL, KRT13, KRT17, LTF, LYZ, MMP9, MPO, P4HB, PPIA, RPL13, RPL21, RPL28, RPL31, RPL37A, RPL7A, RPS11, RPS14, RPS19, RPS2, RPS24, RPS8, S100A8, S100A9, SRGN, TMSB4X

Column: pone.0032966.s002.xls-N_Uncharacterised-Total_sequences_in_Pool_A
Genes (25): ANXA2, EFEMP1, IGL, KRT19, MMP1, PTGDS, RPL19, RPL27A, RPL31, RPL36, RPLP0, RPLP1, RPS18, RPS2, RPS24, RPS3, RPS3A, RPS4X, RPS6, RPS8, RPSA, S100A6, SERPINE1, TXNDC5, VWF

Column: pone.0032966.s002.xls-N_Vascular-Total_sequences_in_Pool_A
Genes (26): ACTA2, ANXA2, ASPN, FABP4, FOS, ITM2B, LDHB, MGP, OGN, RGS5, RPL23, RPL23A, RPL30, RPL31, RPL34, RPL38, RPL39, RPL41, RPLP1, RPS19, SPARCL1, TMEM135, TMEM263, TMSB10, TMSB4X, TTR

Column: pone.0032966.s002.xls-C_Uterus-Total_sequences_in_Pool_A
Genes (27): AMY1C, CAPS, CFB, CP, DDX5, DNAJC10, EEF1G, ENO1, EPCAM, ESR1, GNAS, HLA-A, HLA-B, HSP90AB1, HSPA8, KRT8, OLFM4, PABPC1, PSAP, RPL4, RPLP0, RPS2, RPS4X, RPS6, SLC40A1, TPT1, UBC

Column: pone.0032966.s002.xls-N_Uterus-Total_sequences_in_Pool_A
Genes (25): ACTG2, APCDD1, CALU, CBX3, CFI, CLDN4, EIF3D, EIF4A2, EPCAM, ESR1, GOLM1, HLA-A, HLA-B, HMGN2, HNRNPA1, HNRNPU, ILF2, ITM2B, KDELR2, LAPTM4A, ODC1, PAPSS1, SFRP4, VIM, YIPF3

Column: pone.0032966.s002.xls-C_Thyroid-Total_sequences_in_Pool_A
Genes (23): ABCA1, ANXA1, BOC, BUD31, CAPNS1, CTSB, FOS, IGFBP5, INPP5K, INSR, JUN, MGST1, PEBP1, RAC1, RPL7A, RPL8, SHOC2, SSR2, TG, TMSB10, TPO, TYR, USP24

Column: pone.0032966.s002.xls-N_Thyroid-Total_sequences_in_Pool_A
Genes (25): AMY1C, ATRX, B2M, BPIFA2, CD24, CD46, DIO2, HLA-DQA1, HLA-DRA, HTN1, HTN3, JCHAIN, KRT7, MUC7, NTN3, PIP, PRDX1, PRR4, SAT1, SMR3B, STATH, TAF9, TFF3, TG, TPO

Column: pone.0032966.s002.xls-C_Thymus-Total_sequences_in_Pool_A
Genes (18): AOPEP, ASPSCR1, COL3A1, EMC10, ETV5, HBA1, HBA2, HBE1, HBG1, HBG2, KEAP1, NDUFV1, RPS14, SERPINF1, SPRY4, TUBA1A, UCK1, ZYX

Column: pone.0032966.s002.xls-N_Thymus-Total_sequences_in_Pool_A
Genes (25): ARHGDIB, ATP6V0D1, CALML3, CAPZA1, CCL25, CD1E, CD52, CFL1, CYP26B1, EIF4G2, IL23A, LAMP1, OGA, P4HA1, RAG1, RPL10A, RPL28, RPL35, RPL9, RPS14, RPS18, RPS27, SH2D1A, SP4, TUBB

Column: pone.0032966.s002.xls-C_Testis-Total_sequences_in_Pool_A
Genes (21): ATP5F1A, CCT8, CS, EIF4A1, GNL3, HMGA1, IGF2BP1, LDHB, MYBL2, NLRP2, PPIA, PRPF3, RPSA2, SINHCAF, SLC25A6, STRAP, TMBIM6, TPI1, TPM3, TUBA1B, XRCC5

Column: pone.0032966.s002.xls-N_Testis-Total_sequences_in_Pool_A
Genes (26): AMZ2, ANKRD7, CALM2, CCDC110, CETN3, CFAP210, CLU, CSDE1, CYCS, DCN, DDX5, EEF1A1, GFPT1, HIGD1A, LRRIQ3, MLF1, NUP58, PHF7, PRM1, PRM2, RNFT1, SCAF8, SPATA22, SPATA4, UBC, UBE2V2

Column: pone.0032966.s002.xls-C_Synovium-Total_sequences_in_Pool_A
Genes (22): CYSTM1, DDX27, DHX30, EDF1, FTL, HNRNPC, LGALS1, MAF1, MMP2, NGFR, PCOLCE, PHB1, PRDX1, RPL10A, RPL28, RPLP2, RPS18, RPS19, TGFBI, TMEM59L, TOB2, UBE2I

Column: pone.0032966.s002.xls-N_Synovium-Total_sequences_in_Pool_A
Genes (18): CIAPIN1, EIF3CL, EIF3I, FAU, GPX3, MDH2, PPP5C, PRG4, PRMT2IP, RBM12, RPL10, RPL15, RPL34, S100A4, SERPINF1, SMOC2, TIMP2, TMEM109

Column: pone.0032966.s002.xls-C_Stomach-Total_sequences_in_Pool_A
Genes (28): A2M, ACTA2, AGR2, ARHGAP35, ATP1A1, CALD1, CCN2, CD24, CHPF, COL6A3, FAM50A, FBL, FLNA, GREM1, GSN, HDLBP, LRRC41, LTBP4, MVP, MYH11, MYH9, NELFB, PGA3, PGC, SPARCL1, TAGLN, TPM1, TPM2

Column: pone.0032966.s002.xls-N_Spleen-Total_sequences_in_Pool_A
Genes (22): AFP, APOA1, APOA2, C1QB, CD74, CTSD, HBA1, HBA2, HBG1, HBG2, HLA-A, HLA-B, HLA-E, HMOX1, IGL, RNASET2, RPS2, RPS3, RPS5, SKAP2, SPTLC1, TLN1

Column: pone.0032966.s002.xls-C_SoftTissue-Total_sequences_in_Pool_A; pone.0032966.s002.xls-C_Muscle-Total_sequences_in_Pool_A
Genes (22): FHL1, NACA, RPL21, RPL27, RPL31, RPL32, RPL34, RPL37, RPL37A, RPL39, RPL41, RPL6, RPL7, RPL9, RPS11, RPS12, RPS15A, RPS20, RPS24, RPS3, RPS7, UBA52

Column: pone.0032966.s002.xls-N_SoftTissue-Total_sequences_in_Pool_A
Genes (28): ACOT4, ADSS1, APOD, CCN2, CHRDL1, DCTPP1, EDC3, EIF1, EIF3K, FABP4, GSN, HSP90AA1, IGF2R, ILRUN, MGST3, MTARC1, NACA, PCBP1, PLA2G2A, RNF149, RPL35, RPLP2, RPS4X, RPS9, RRP12, S100A9, SERPING1, TSC22D3

Column: pone.0032966.s002.xls-C_Skin-Total_sequences_in_Pool_A
Genes (29): ALDOA, CFL1, COL7A1, CSNK1A1, DDX5, DMKN, DSP, FLNA, GJB2, KRT1, KRT10, KRT14, KRT16, KRT17, KRT5, KRT6A, KRT6B, KRT6C, LAMB3, LAMC2, PLS3, PMEL, PTMA, RPS21, SERPINE2, SFN, SFRP1, SLC2A1, TAGLN2

Column: pone.0032966.s002.xls-N_Skin-Total_sequences_in_Pool_A
Genes (25): ACSL1, CD44, CITED1, CKAP4, CRAT, DDX17, DHCR24, EEF1A1, FABP4, FADS1, FADS2, FASN, KRT1, KRT10, KRT14, KRT17, KRT5, KRT79, MDH1, METTL9, RHOBTB3, RPL3, RPSA, TTR, UBE2H

Column: pone.0032966.s002.xls-N_Salivary-Total_sequences_in_Pool_A
Genes (11): AMY1C, EEF1A1, HNRNPC, HTN1, HTN3, NCALD, PRB1, PRB3, PRH2, SAMD9, STATH

Column: pone.0032966.s002.xls-N_Retina-Total_sequences_in_Pool_A
Genes (28): ABCA4, ALDOA, APLP2, APP, CCNI, CISD3, COL1A1, DDX51, EEF1A1, ENO2, EPB41L2, GAPDH, GET4, GNAT1, GPX3, GUCA1A, MFGE8, MSH6, PDE6A, PDE6G, PLEKHB1, PPP1R3F, PRDM8, RCVRN, RHO, SAG, SLC12A5, TF

Column: pone.0032966.s002.xls-C_Prostate-Total_sequences_in_Pool_A
Genes (27): ACTB, ACTG2, AZGP1, CCNI, DES, EEF1A1, EEF1G, EIF3F, FAU, KLK2, KLK3, LRPAP1, LTF, MYH11, MYL9, NACA, NDRG1, RPL19, RPL28, RPL3, RPS10, RPS27A, RPS7, TAGLN, TPM2, TPT1, YARS1

Column: pone.0032966.s002.xls-N_Prostate-Total_sequences_in_Pool_A
Genes (28): ACP3, ACTA2, ACTG2, ANXA2, AZGP1, DBI, IFITM3, KLK3, MGP, MSMB, MYH11, RDH11, RPL15, RPL21, RPL31, RPL7, RPLP1, RPS27A, RPSA, SAT1, SDHD, SEMG1, SEMG2, SKP1, TARP, TGM4, TMEM59, TSPAN8

Column: pone.0032966.s002.xls-C_Placenta-Total_sequences_in_Pool_A; pone.0032966.s002.xls-C_Embryonic-Total_sequences_in_Pool_A
Genes (24): CHAF1A, EIF5A, H3-3B, KAT8, PBK, PGAM1, RPL17, RPL23A, RPL27, RPL32, RPL8, RPL9, RPS11, RPS14, RPS15, RPS16, RPS2, RPS20, RPS24, RPS25, RPS8, SINHCAF, SPINT1, VDAC1

Column: pone.0032966.s002.xls-N_Placenta-Total_sequences_in_Pool_A
Genes (26): ACTB, ADAM12, CGA, CGB5, CLN3, CSH1, CSH2, CYP19A1, DLK1, EEF1A1, FBLN1, GDF15, GNGT1, IGFBP1, KISS1, KRT8, LUM, PAPPA, PRG2, PSG1, PSG2, PSG3, PSG9, SPARC, SPP1, TFPI2

Column: pone.0032966.s002.xls-C_PituitaryGland-Total_sequences_in_Pool_A
Genes (28): AACS, ADAM22, BOD1, CALR, CHST8, CPT2, EIF4A2, GNAS, GNB3, H2BC21, KIDINS220, LOC728392, LRRC75A, NSG2, PCSK1N, PEX14, PITX2, PKM, PSAP, SHPRH, SLC22A17, SLC25A4, SPEG, SQSTM1, TLE5, TMEM130, VAT1, VCP

Column: pone.0032966.s002.xls-N_PituitaryGland-Total_sequences_in_Pool_A
Genes (28): BSCL2, CGA, CHGB, CPE, DLK1, EIF4A2, GAPDH, GH1, GNAS, IGSF1, ILK, ITM2C, LHB, LOC728392, MAGED2, NNAT, POMC, PPP2R1A, PRL, RPL17, RPL3, RPL36, RPLP2, RPN1, RPS15, RPS27, SCG2, SNRPN

Column: pone.0032966.s002.xls-N_PinealGland-Total_sequences_in_Pool_A
Genes (26): AMY1C, APLP2, APOD, ATP6V1F, BPIFA2, CKB, CLU, CRABP2, ENO2, GFAP, HLA-DRA, HTN1, HTN3, JCHAIN, LRTM1, NTN3, PLEKHB1, PRDX1, PRR4, RPL15, SAT1, SELENOW, SMR3B, SNRPC, STATH, TIMP1

Column: pone.0032966.s002.xls-C_PeripheralNerve-Total_sequences_in_Pool_A
Genes (19): ANKHD1, BMPR2, CPSF1, EDN3, GHR, GPR20, HAND1, IGF2, KAT7, KLHL18, LURAP1L, MGRN1, NFASC, PCDH7, PHACTR2, PRKAR2B, PSPC1, SPATA33, ZCCHC24

Column: pone.0032966.s002.xls-N_PeripheralNerve-Total_sequences_in_Pool_A
Genes (28): AKAP12, ANXA2, ARHGDIA, ATP6V0A1, C1S, CCN1, CLU, GFAP, GLUL, GPM6B, HSP90AA1, HSP90AB1, HSPA1A, JUN, KLK2, KLK3, MPZ, NEFL, NR4A1, PLEC, PLP1, PSAP, TAGLN, TIMP3, TUBA1A, TUBA1B, TUBB, TXNIP

Column: pone.0032966.s002.xls-N_Parathyroid-Total_sequences_in_Pool_A
Genes (19): AMY1C, B2M, BPIFA2, CA6, CST1, CST4, EEF1A1, HLA-DRA, HTN1, HTN3, JCHAIN, MUC7, NTN3, PIP, PRH2, PRR4, SAT1, SMR3B, STATH

Column: pone.0032966.s002.xls-N_PancreaticIslet-Total_sequences_in_Pool_A
Genes (29): ACTB, AKR1C3, AMY2A, ANXA7, BZW1, CAPN15, CD44, CELA3A, CPA1, CPB1, CTRB2, CXCL8, DICER1, EEF1A1, FLNB, KRT8, PNLIP, PRSS1, REG1A, REG1B, SERPINA3, SLC3A2, STX16, TM4SF1, UBC, VCP, VTA1, XRCC6, YWHAQ

Column: pone.0032966.s002.xls-C_Pancreas-Total_sequences_in_Pool_A
Genes (26): BGN, CAP1, CCN2, CEACAM6, CELA3A, COL1A1, CPA1, CPB1, CTRB1, DCN, DDX5, EIF4A1, GCG, LUM, PNLIP, POSTN, PRSS1, REG1A, REG1B, SERPINA1, SFRP2, SPP1, TAGLN, TAGLN2, THBS2, TM4SF1

Column: pone.0032966.s002.xls-N_Pancreas-Total_sequences_in_Pool_A
Genes (30): AMY2A, AMY2B, CAPN15, CEL, CELA2A, CELA3A, CLPS, CPA1, CPA2, CPB1, CTRB1, CTRB2, CTRC, DUOX2, EEF1A1, GCG, GP2, LAMC2, MMP7, PLA2G1B, PNLIP, PNLIPRP1, PNLIPRP2, PPY, PRSS1, PRSS3, REG1A, REG1B, SPINK1, SYCN

Column: pone.0032966.s002.xls-C_Ovary-Total_sequences_in_Pool_A
Genes (29): ALDOA, ARFGAP1, BCAM, C3, CD74, CLNS1A, COL1A1, CRABP2, CST3, H2AX, HSP90AA1, HSPB1, ITGB4, LGALS3BP, LY6E, MSLN, MYL6, NOL6, PFN1, PRKAR1B, RPL5, RPL6, RPS11, RPS20, SLC25A6, TACSTD2, TIMP1, TPI1, WFDC2

Column: pone.0032966.s002.xls-N_Ovary-Total_sequences_in_Pool_A
Genes (23): EIF1, HNRNPR, HTRA1, IGFBP5, RPL17, RPL18, RPL21, RPL23, RPL24, RPL31, RPL34, RPL7, RPL9, RPLP2, RPS10, RPS18, RPS19, RPS27, RPS27A, RPS3, RPS3A, RPS4X, TAGLN

Column: pone.0032966.s002.xls-C_Nervous-Total_sequences_in_Pool_A; pone.0032966.s002.xls-C_Brain-Total_sequences_in_Pool_A
Genes (27): ALDOA, ATP6V0E1, BCAN, CHI3L1, CKB, EEF1D, FCGRT, FXYD6, GFAP, NDRG2, PTGDS, RPL13, RPL14, RPL37A, RPL38, RPL6, RPLP2, RPS10, RPS11, RPS2, RPS24, RPS3, SOX8, SQSTM1, TPI1, TUBA1A, TUBB2B

Column: pone.0032966.s002.xls-N_Nervous-Total_sequences_in_Pool_A
Genes (25): AMY1C, B2M, CLU, EEF1A1, GFAP, HLA-A, HLA-B, HSPA1A, HTN1, HTN3, MBP, MPZ, NTN3, PLP1, PSAP, SMR3B, SNAP25, SPARCL1, STATH, TTR, TUBA1A, TUBA1B, TUBB, TUBB3, UCHL1

Column: pone.0032966.s002.xls-N_Muscle-Total_sequences_in_Pool_A
Genes (27): CKM, COX6A2, DES, ENO3, FHL1, KLHL41, MYBPC1, MYH2, MYH7, MYL1, MYL11, MYL12A, MYL3, MYOT, MYOZ1, NEB, RTN4, TCAP, TNNC2, TNNI1, TNNI2, TNNT1, TNNT3, TPM2, TRDN, TTN, XIRP2

Column: pone.0032966.s002.xls-C_Lymphoreticular-Total_sequences_in_Pool_A
Genes (26): BTG1, CD53, CD74, CD79B, DDX5, HBG2, HLA-DPA1, HLA-DPB1, HLA-DQA1, HLA-DRA, HLA-DRB1, HLA-DRB4, IRAG2, MS4A1, PTPRC, RPL12, RPL13, RPL23A, RPL6, RPL7A, RPL9, RPLP1, RPS2, RPS7, RPSA2, TMSB4X

Column: pone.0032966.s002.xls-N_Lymphoreticular-Total_sequences_in_Pool_A
Genes (22): AFP, APOA1, APOA2, C1QB, CD74, CTSD, HBA1, HBA2, HBG1, HBG2, HLA-A, HLA-B, HLA-E, IGL, RPL15, RPL28, RPS2, RPS3, RPS5, SKAP2, SPTLC1, TLN1

Column: pone.0032966.s002.xls-C_LymphNode-Total_sequences_in_Pool_A
Genes (26): ARHGDIB, BTG1, CD53, CD74, CD79B, DDX5, HLA-DPA1, HLA-DPB1, HLA-DQA1, HLA-DRA, HLA-DRB1, HLA-DRB4, IRAG2, MS4A1, PTPRC, RPL12, RPL13, RPL23A, RPL6, RPL7A, RPL9, RPLP1, RPS2, RPS7, RPSA2, TMSB4X

Column: pone.0032966.s002.xls-N_LymphNode-Total_sequences_in_Pool_A
Genes (14): AP2M1, CCL21, CDC14A, FAU, IGL, NDUFA12, RPL3, RPLP2, RPS18, RPS20, S100A10, SLC25A6, TAGLN, TMEM43

Column: pone.0032966.s002.xls-C_Lung-Total_sequences_in_Pool_A
Genes (29): CAPG, COL1A1, CSTB, DDIT4, EGFR, FLNA, FLOT1, FSCN1, HLA-DRB1, LDHA, LGALS3BP, LMNA, NDRG1, NFKBIA, NOP53, OAZ1, PDE4DIP, RPL18, RPS27A, S100A10, S100A8, SEC61G, SFTPB, SFTPC, SOX4, TACSTD2, TGFBI, TUBA1B, WDR1

Column: pone.0032966.s002.xls-N_Lung-Total_sequences_in_Pool_A
Genes (27): A2M, ANXA2, CD74, H3-3B, HLA-DMA, HLA-DPA1, HLA-DRA, HLA-DRB1, HLA-E, IGL, ITM2B, JCHAIN, LUM, NPM1, PLEK, RAD23B, RPS3, RPSA, SELENOP, SFTPA1, SFTPA2, SFTPB, SFTPC, SRGN, TM4SF1, UBB, UBE2R2

Column: pone.0032966.s002.xls-C_Liver-Total_sequences_in_Pool_A
Genes (25): ABAT, ALB, ARHGAP25, C7, CDIPT, CHRNA4, CLIP4, CPS1, DNASE1L3, FERMT2, FGA, FGB, FST, GADD45G, GSK3A, IFT43, LSM7, MASP2, MCEE, PCMT1, PPARGC1A, PZP, RAB11FIP3, SERPINA1, SLC37A4

Column: pone.0032966.s002.xls-N_Liver-Total_sequences_in_Pool_A
Genes (29): AHSG, AMBP, APOA1, APOH, C3, CFB, CP, CPB2, EEF1A1, FGA, FGB, FGG, FGL1, FTL, GC, HBA2, HP, HPX, ITIH1, ITIH3, LBP, ORM1, PLG, SAA1, SAA2, SERPINA1, SERPINA3, SERPINF2, TF

Column: pone.0032966.s002.xls-C_Kidney-Total_sequences_in_Pool_A
Genes (25): ACTC1, ANKRD17, CTSK, EFTUD2, EIF4A1, FKBP10, GPX3, HNRNPA1, IGF2, LGMN, LYPD1, NAP1L1, NPM1, NUP133, PPP2CA, RNF4, RPL13, RPL4, RPL5, RPL6, RPL7A, RPL8, RPLP1, RPSA2, TPI1

Column: pone.0032966.s002.xls-N_Kidney-Total_sequences_in_Pool_A
Genes (29): ATP5F1C, BHMT, CLTRN, CUBN, CYP17A1, DAZAP2, ENO1, GATM, GHITM, GLYAT, GLYATL1, HIBCH, ITM2B, LDHB, NDUFA5, NPM1, PAH, PCK1, PDZK1, PRDX3, RTN4, SCP2, SDHD, SELENOP, SLC12A1, SPP1, SUCLG1, TINF2, UMOD

Column: pone.0032966.s002.xls-N_Heart-Total_sequences_in_Pool_A
Genes (26): ACTC1, COL3A1, CSRP3, MYH7, MYL2, MYL3, MYL7, NEBL, NPPA, PLN, RPL30, RPL6, RPLP0, RPS24, RPS25, RPS3A, RPS6, RPS8, SORBS2, TIMP2, TNNC1, TNNI1, TNNT2, TPM1, TTN, TUBB

Column: pone.0032966.s002.xls-C_HeadNeck-Total_sequences_in_Pool_A
Genes (25): ANXA1, CSTA, CTSB, GSTP1, IGFBP5, KHNYN, KRT5, NAXD, NSG2, PI3, POLR2J, RPL12, RPL13, RPL18A, RPL19, RPL28, RPL37A, RPL8, RPLP2, RPS24, S100A7, S100A8, S100A9, SHOC2, TG

Column: pone.0032966.s002.xls-C_GermCells-Total_sequences_in_Pool_A
Genes (24): ATP5F1A, EIF4A1, HMGA1, LDHB, LIN28A, MYBL2, NASP, PAICS, PGAM1, POU5F1, PPIA, RPS19, RPS24, RPSA2, SINHCAF, SLC25A6, SLC2A3, STRAP, TACC3, TKT, TPI1, TPM3, TRIM44, TUBA1B

Column: pone.0032966.s002.xls-C_Gastrointestinal-Total_sequences_in_Pool_A
Genes (28): A2M, ACTA2, AGR2, ARF1, ATP1A1, ATP1B1, CALD1, CCN2, COL1A1, DDX5, EIF4A1, FLNA, GREM1, HDLBP, KRT18, KRT8, LMNA, MYH11, P4HB, PGA3, REG1A, REG4, RPS2, SQSTM1, TAGLN, TPM1, TPM2, TSPAN8

Column: pone.0032966.s002.xls-N_Gastrointestinal-Total_sequences_in_Pool_A
Genes (28): ACTG2, ALDOB, ANPEP, CKB, EIF1, FXYD3, HLA-B, IGL, LGALS3, LGALS4, MYH11, MYL6, MYL9, OLFM4, PGA3, PIGR, RPL10A, RPL15, RPL28, RPL30, RPL41, RPLP1, RPS19, RPS26, RPS4X, S100A10, TAGLN, TFF3

Column: pone.0032966.s002.xls-N_Eye-Total_sequences_in_Pool_A
Genes (28): ABCA4, ALDOA, APLP2, APP, CCNI, CISD3, COL1A1, DDIT3, DDX51, EEF1A1, ENO2, GAPDH, GET4, GNAT1, GPX3, GUCA1A, MFGE8, MSH6, PDE6A, PDE6G, PLEKHB1, PPP1R3F, PRDM8, RCVRN, RHO, SAG, SLC12A5, TF

Column: pone.0032966.s002.xls-C_Esophagus-Total_sequences_in_Pool_A
Genes (30): AQP3, ARF5, C1QA, COL6A3, CSTB, HLA-DRB1, HSPB1, KRT13, KRT17, KRT4, KRT6A, LAPTM5, LY6D, MMP14, NDRG1, PI3, PROM2, PSMB1, RHCG, RPL23, RPL9, RTCB, S100A16, S100A8, S100A9, SFN, SH3PXD2B, SLC25A6, SPRR3, TFPT

Column: pone.0032966.s002.xls-C_Endocrine-Total_sequences_in_Pool_A
Genes (26): AFF4, AKR1B1, ANXA1, C3, CALM2, CHGA, CHGB, DDX5, EIF3L, EIF4A1, IGFBP5, PCSK1N, PEBP1, PTN, RGS5, RPL15, RPL7A, RPL8, RPS24, SHOC2, SQSTM1, TENT5A, TG, TMEM130, TMEM245, TPO

Column: pone.0032966.s002.xls-N_Endocrine-Total_sequences_in_Pool_A
Genes (25): AMY1C, APLP2, B2M, BPIFA2, BSCL2, CHGB, CLU, CRABP2, GH1, GNAS, HLA-DRA, HTN1, HTN3, JCHAIN, LHB, LOC728392, LRTM1, NTN3, POMC, PRL, RPL15, SAT1, SMR3B, STATH, TG

Column: pone.0032966.s002.xls-N_Embryonic-Total_sequences_in_Pool_A
Genes (26): ACTB, ACTG1, ANXA1, CGA, CGB5, CSH1, CSH2, CYP19A1, DLK1, EEF1A1, FBLN1, FN1, GDF15, GNGT1, HBA2, HBG2, KISS1, LUM, PAPPA, PRG2, PSG1, PSG2, PSG3, SPARC, SPP1, TFPI2

Column: pone.0032966.s002.xls-C_Ear-Total_sequences_in_Pool_A
Genes (28): BCAM, BST2, CALR, CCT5, CFB, CFL1, COL9A1, DUT, EIF4A1, EIF4A2, ELF3, HERPUD1, HSPB1, IER2, IGFBP2, MSLN, MYL6, PDIA6, PPA1, RBM38, RPL6, RPL7, RPS2, RPS3, RPSA2, SPON1, TM4SF1, UQCRH

Column: pone.0032966.s002.xls-N_Ear-Total_sequences_in_Pool_A
Genes (26): ACTC1, COL3A1, CSRP3, EIF4G2, KCTD12, LAMB1, MON2, MYL7, NPPA, NREP, POSTN, RPL31, RPLP0, RPS23, RPS24, RPS25, RPS3A, RPS4X, RPS6, SORBS2, TIMP2, TNNC1, TNNT2, TPM1, TTN, TUBB

Column: pone.0032966.s002.xls-C_Colon-Total_sequences_in_Pool_A
Genes (28): AGR2, ASS1, ATP1B1, BTF3, CALD1, CCT3, CD46, COL4A2, CXCL8, EPCAM, IER3, KRT18, KRT19, LASP1, LCN2, LGALS3, MISP, NOTCH2, REG1A, REG4, REN, RPS19, RTN3, TMEM59, TSPAN1, TUBA1C, XBP1, YWHAE

Column: pone.0032966.s002.xls-N_Colon-Total_sequences_in_Pool_A
Genes (28): ACTG2, CKB, FXYD3, HLA-B, IGL, LGALS3, LGALS4, MYH11, MYL6, MYL9, PIGR, RPL10A, RPL15, RPL19, RPL28, RPL30, RPL32, RPL41, RPLP1, RPLP2, RPS19, RPS26, S100A10, S100A6, TAGLN, TFF3, UBA52, ZG16

Column: pone.0032966.s002.xls-N_Cerebrum-Total_sequences_in_Pool_A
Genes (23): AMY1C, ANXA1, APOD, ATP5PB, B2M, BPIFA2, CALM2, CANX, GPM6A, HLA-DRA, HTN1, HTN3, JCHAIN, MBP, MUC7, NTN3, PIP, PRDX1, PRR4, SAT1, SKP1, SMR3B, STATH

Column: pone.0032966.s002.xls-N_Cerebellum-Total_sequences_in_Pool_A
Genes (27): ACTB, ALDOC, CA11, CBX7, CLSTN3, CLU, ENO1, ENO2, FAIM2, GAPDH, GFAP, JMJD7, MAPK8IP2, MBP, PISD, PKD1, PKM, RPL3, SNAP25, SNRPN, SPOCK2, STXBP1, TPI1, TSPAN7, TUBA1B, TUBA4A, TUBB

Column: pone.0032966.s002.xls-C_Cartilage-Total_sequences_in_Pool_A
Genes (28): A2M, ACAN, BTG2, CAV1, CCN2, COL1A1, COL2A1, COMP, DCN, EPAS1, FMOD, FOSB, GPNMB, HBA2, HBB, HLA-DRA, LYZ, PRELP, SERPING1, SFTPA1, SFTPA2, SFTPB, SFTPC, TAGLN, TGFBR2, TXNIP, VCAN, ZFP36L2

Column: pone.0032966.s002.xls-C_Breast-Total_sequences_in_Pool_A
Genes (28): ADNP, AKR1B1, ANAPC11, APOE, CYP17A1, FAU, GATA3, KRT19, LGALS1, MT1E, MYL6, NDUFAB1, PPIA, RPL10A, RPL12, RPL18, RPL30, RPL31, RPL7A, RPS19, RPS2, RPS26, RPS8, SCGB2A2, TAGLN2, TIMP1, TMSB10, UNG

Column: pone.0032966.s002.xls-N_Breast-Total_sequences_in_Pool_A
Genes (14): C7, CEP162, EEF1A1, ELP2, HNRNPU, IRF1, KRT15, MGP, PIP, RPL13, RPL13A, TXNIP, VIM, WIZ

Column: pone.0032966.s002.xls-N_Brain-Total_sequences_in_Pool_A
Genes (24): ALDOC, AMY1C, B2M, CKB, CLU, FABP4, GFAP, HTN1, HTN3, MBP, NTN3, PEBP1, RPS24, RTN1, SMR3B, SNAP25, STATH, TTR, TUBA1A, TUBA1B, TUBB, TUBB2A, TUBB3, UCHL1

Column: pone.0032966.s002.xls-N_BoneMarrow-Total_sequences_in_Pool_A
Genes (27): APRT, ARPC1B, CALD1, CALU, CCN2, COL12A1, COL5A2, COL6A3, COPB2, EEF1D, EIF3K, ENO1, GLT8D1, GREM1, IGFBP4, IMMT, POSTN, RNF4, RPL14, RPL38, RPL6, RPS10, SERPINE1, SERPINH1, TANGO2, TGFBI, TIMP1

Column: pone.0032966.s002.xls-C_Bone-Total_sequences_in_Pool_A
Genes (28): A2M, ACAN, BGN, CALM2, CAV1, CCN2, COL11A1, COL1A1, COL2A1, COMP, DCN, FMOD, FN1, HAPLN1, HBB, HLA-DRA, ITM2A, LUM, RPL12, RPL31, RPL32, RPL5, RPL6, RPS8, SFTPA1, SFTPA2, SFTPC, TAGLN

Column: pone.0032966.s002.xls-N_Bone-Total_sequences_in_Pool_A
Genes (25): ACTB, ACTG1, BGN, CALD1, CCN2, CEMIP, COL1A1, COL1A2, COL6A1, COL6A2, COL6A3, COMP, FN1, FTH1, GREM1, IGFBP4, MMP2, RPL38, RPL6, SPARC, TAGLN, TGFBI, THBS1, TIMP1, TNC

Column: pone.0032966.s002.xls-C_AdrCortex-Total_sequences_in_Pool_A
Genes (28): A2M, AKR1B1, C1orf21, C3, CALM2, CCT3, CD74, COL11A2, COL1A1, DDX5, EIF3L, EIF4A1, EIF4B, FKBP1A, GLUL, HSPD1, IGFBP5, MCM7, PDK4, PGK1, PRELP, RPL7A, RPS2, RPSA2, SQSTM1, STAR, TUBB, UBA1

Column: pone.0032966.s002.xls-N_Adipose-Total_sequences_in_Pool_A
Genes (27): ACOT4, APOD, CCN2, CST3, EDC3, EIF1, EIF3K, FABP4, FTL, GSN, HSP90AA1, IFITM3, IGF2R, MGST3, NACA, PCBP1, PLA2G2A, RNF149, RPL35, RPLP2, RPS10, RPS18, RPS4X, RPS9, SAA1, SERPING1, TSC22D3
